Paper: PMC7275361
Gene lists read by software from the paper's tables and supplementary files (Rummagene). Names were converted to human gene symbols, whatever the organism studied; row order is not kept.

Column: 13018_2020_1735_MOESM1_ESM.docx-0-Biomarkers
Caption: GeneCards database was used to find acute phase symptom-related genes. As shown in Table **S1**  Additional file 1: Figure S1. Validation of the six potential biomarkers between fracture only and multi-trauma patients by ELISA. Concentration of CA1 (A), MMP9 (B), QPCT (C), HCAR2 (D), UGCG (E), and LDHB (F) in serum samples from the fracture only (n = 16 in healed group, n = 5 in nonunion group) and multi-trauma patients (n = 23 in healed group, n = 11 in nonunion group). The error bars represent means ± SEM. There has no significant difference between fracture only and multi-trauma patients. Table S1. Functional analysis of the six potential blood biomarkers
Genes (6): LDHB HCAR2 CA1 MMP9 QPCT UGCG
